Paper: PMC10616314
Source: Rummagene, which extracts columns of genes from supplementary tables. Genes are given as human symbols even where the study used another organism, and not in the table's order.

Column: main.nxml--MCC
Caption: Betweenness, and Stress via CytoHubba in Cytoscape to screen the top 10 hub genes (**Table 1**)  Top 10 hub genes by topological analysis methods of CytoHubbaALBIL1BTLR2CXCL8PTPRCCCL2CXCR4CSF1RCD86ITGB2
Genes (10): CD86, CSF1R, FCGR2B, CCL4, TLR2, TLR1, PTPRC, CCL2, IL1B, TLR7

Column: main.nxml--MNC; main.nxml--Degree; main.nxml--Closeness; main.nxml--Radiality
Genes (10): TLR2, ALB, CD86, ITGB2, CXCL8, PTPRC, CCL2, FCGR2B, CSF1R, IL1B

Column: main.nxml--EPC
Genes (10): FCGR2B, PTPRC, CYBB, TLR2, CCL2, CSF1R, CD86, CCL4, CXCL8, IL1B

Column: main.nxml--Betweenness
Genes (10): CD86, IL1B, CXCL8, HRG, CXCR4, ALB, PTPRC, TLR2, CCL2, CSF1R

Column: main.nxml--Stress
Genes (10): CCL2, ALB, PTPRC, TLR2, CD86, CXCR4, CSF1R, IL1B, CXCL8, ITGB2
